Paper: PMC9580338
Source: Rummagene, which extracts columns of genes from supplementary tables. Genes are given as human symbols even where the study used another organism, and not in the table's order.

Column: fsurg-09-973410.nxml--Gene
Caption: the expression level of GRG candidates, and n is the number of GRG candidates, **Table 2**  Details of candidates for constructing a GRG signatureCACNA1HCHPFIRS2NT5ESDC1ATP6AP1
Genes (6): ATP6AP1, CACNA1H, CHPF, IRS2, NT5E, SDC1
